Paper: PMC13727740
Gene lists read by software from the paper's tables and supplementary files (Rummagene). Names were converted to human gene symbols, whatever the organism studied; row order is not kept.

Column: v1.xml-Table_1-Gene; v1.xml-Table_3-Gene
Genes (5): ABCC2, G6PD, SLC10A1, SLC25A13, UGT1A1
